Paper: PMC10789500
Source: Rummagene, which extracts columns of genes from supplementary tables. Genes are given as human symbols even where the study used another organism, and not in the table's order.

Column: NIHMS1943882-supplement-Supplementary_Material.pdf-3-Unnamed_0
Genes (48): FBN2 STAT2 PLEKHG4B IFIT2 CCND2 SAMHD1 OAS3 IL7R TRIM22 IFI44 HERC5 HLA-B ANKRD10 RSAD2 SAMD9L OAS2 HELZ2 DHX58 MX2 XAF1 ZC3HAV1 CXCL11 DDX60L ZNFX1 IFIT3 GBP4 MX1 LAPTM5 AXL CXCL10 IFI44L IFIT1 RIGI IRF7 DDX60 IFI6 HLA-DPA1 IFI27 EPSTI1 OASL FGF2 LY6E SAMD9 CMPK2 OAS1 ISG15 PARP14 HERC6

Column: NIHMS1943882-supplement-Supplementary_Material.pdf-4-Unnamed_0
Genes (24): LRRC8C DSG3 LTF KRT6B KRT16 NDRG1 GPNMB KRT17 TMPRSS11D SLPI LUM IL1RAP KRT1 GJB6 SPRR1B CLCA2 CA12 TNFRSF10D ABCA13 FABP5 PI3 AHNAK2 SPRR1A CTSC
